Paper: PMC3952937
Source: Rummagene, which extracts columns of genes from supplementary tables. Genes are given as human symbols even where the study used another organism, and not in the table's order.

Column: v1.xml-Table-Gene
Genes (7): MMP2 MMP3 MMP13 MMP1 MMP14 MMP12 GAPDH
